Paper: PMC12533407
Gene lists read by software from the paper's tables and supplementary files (Rummagene). Names were converted to human gene symbols, whatever the organism studied; row order is not kept.

Column: ADVS-12-e17672-s002.xlsx-Adult-Unnamed_13; ADVS-12-e17672-s002.xlsx-CAYA-Unnamed_14
Genes (6): C6, ATP5PF, ACKR2, HMX1, CLIC1, TWF1

Column: ADVS-12-e17672-s002.xlsx-CAYA-Unnamed_10
Genes (5): F2, PLEKHM1, RLN2, C2, DIO2

Column: ADVS-12-e17672-s002.xlsx-CAYA-Unnamed_13
Genes (5): GPANK1, F5, C5, ARHGEF15, MAB21L3

Column: ADVS-12-e17672-s002.xlsx-CAYA-Unnamed_15
Genes (5): CD80, OR6A2, C7, MSH5, F7
